Source: Rummagene, which extracts columns of genes from supplementary tables. Genes are given as human symbols even where the study used another organism, and not in the table's order.

Genes (40): SERPINC1 HPX CNDP1 MASP1 C1RL ORM2 HRG HP CFI SERPINA4 C8A AZGP1 C4BPB LRG1 THBS1 ITIH2 CFH CLU C4B AHSG HECTD1 F2 APOB ITIH1 C1S CFB AGT SERPINA3 APOH LAMP2 C2 CP SERPINA7 ITIH4 ITIH3 C4BPA ENPP2 KNG1 SERPING1 VTN
Column: Table4.XLSX-Signature_of_N-glycopeptides-Unnamed_5
Caption: Click here for additional data file

Genes (30): C1RL ARSJ ORM1 SERPING1 AHSG APOH ORM2 KNG1 CLU CP CPN2 SERPINA1 C4BPA HRG SERPIND1 CFI C4B C8A HPX LAMP2 APOB F2 PGLYRP2 C4BPB SERPINA3 AZGP1 BTD ATRN PON1 SHBG
Column: Table4.XLSX-Signature_of_N-glycopeptides-Unnamed_14
Caption: Click here for additional data file

Genes (45): ARSJ CNDP1 ITIH4 AHSG LAMP2 APOB AFM PON1 SELENOP CFB ORM2 C4BPB CFH MASP1 ITIH3 CFI AGT SERPING1 HRG SHBG SERPINA7 C2 C4B CPN2 CP ITIH1 ORM1 HPX PGLYRP2 ENPP2 F12 LUM HECTD1 SERPINA3 LRG1 SERPIND1 F2 ATRN AZGP1 KNG1 CLU C1S SERPINC1 VTN C3
Column: Table4.XLSX-Signature_of_N-glycopeptides-Unnamed_23
Caption: Click here for additional data file

Genes (32): PLXDC2 SERPINA11 COG5 FBLN1 TF ADIPOQ LGALS3BP CDH1 COMP THBS4 MPO SHBG APOC4 PRG4 LTF FCN2 HBB PZP SAA1 CRP SERPINA10 CD5L TAGLN2 ALDOB SSC5D S100A8 CRISP3 VNN1 HPR CD163 APP IGL
Column: Table3.XLSX-Signature_proteins-GENE_SYMBOL
Caption: Click here for additional data file

Paper: PMC8226093
